Paper: PMC6070792
Source: Rummagene, which extracts columns of genes from supplementary tables. Genes are given as human symbols even where the study used another organism, and not in the table's order.

Column: genes-09-00320.nxml--Primer
Caption: Gene SymbolNDUFS7PTGS1PLCD1CYB561A3PLA2G1BPDE3BFTHL17LPOTXNP6PLA2G15PLD6MSRB1PEX16PRDX5TP53RKCYB5R4PEX1DECR1TXNDC9SEPP1OXR1TMX1PLCB4CYCSPIK3CAMDM1ATMPIK3C2AATRNUDT12CYP4F30PPYROXD1BRCA2ATRX
Genes (12): ACTB, ARG2, BRCA1, BRCA2, COX8C, GAPDH, GPX2, HPGD, OXR1, PEX1, TMX1, TP63

Column: genes-09-00320.nxml--Unnamed_1
Caption: Gene SymbolNDUFS7PTGS1PLCD1CYB561A3PLA2G1BPDE3BFTHL17LPOTXNP6PLA2G15PLD6MSRB1PEX16PRDX5TP53RKCYB5R4PEX1DECR1TXNDC9SEPP1OXR1TMX1PLCB4CYCSPIK3CAMDM1ATMPIK3C2AATRNUDT12CYP4F30PPYROXD1BRCA2ATRX
Genes (32): ATM, ATR, ATRX, BRCA2, CYB561A3, CYB5R4, CYCS, DECR1, FTHL17, LPO, MSRB1, NDUFS7, NUDT12, OXR1, PDE3B, PEX1, PEX16, PIK3C2A, PIK3CA, PLA2G15, PLA2G1B, PLCB4, PLCD1, PLD6, PRDX5, PTGS1, PYROXD1, SAXO6, SELENOP, TMX1, TP53RK, TXNDC9
